Gene lists read by software from the paper's tables and supplementary files (Rummagene). Names were converted to human gene symbols, whatever the organism studied; row order is not kept.

Genes (1731): SLC7A2 PDPR LIG1 GFM1 NCBP1 SYNE2 HERC1 NUDCD1 AKT1 LCMT1 WRNIP1 NT5C2 LUZP1 RBM25 CAPZB PCK2 MCM7 TDRD7 SLC25A1 NAA10 ANLN RBPMS RUNDC1 STK11IP CPT1A CDK9 BLTP2 EPS15 CD2BP2 DPY19L1 RBM4 TEX264 VEZF1 RAB17 ACAD9 CBS USP7 RNF14 SERPINH1 PLIN3 HARS1 RPTOR VPS13C AASDHPPT AIP GOLGA3 NUDC NANS FBXO22 SLC25A35 CSE1L EFHD1 IFT80 TAOK2 SAFB2 KIFC1 DUT FLG KHDRBS1 PLCB3 SPAG5 HOOK1 NISCH GTF3C5 PDIA6 KIF21A CTC1 ALDH3A2 MGMT RARG MSH6 ITPRID2 VAV2 NUDT8 RAD54B ECPAS DHX15 CS CA5B MSH2 RNF213 ZC3HAV1 RBM15 FCSK GRK2 HSPE1 SELENOT ESYT2 ATPAF1 GANAB EARS2 SAMHD1 SHMT2 ECI1 PAICS PML LARP1 PPA2 RPS8 PLEC PRRC2C LIG3 FNBP1L CIAPIN1 ATG4B SMYD5 RXRB IPO4 RAB14 CARM1 CERS6 RPN1 CGGBP1 GFPT1 TXNRD1 ALAD PUM1 TTK RCC2 SPAG1 LRBA UNC45A GTF2I C5orf22 LIMA1 EIF4G1 USP4 PRRC2B GSN SHTN1 PKMYT1 CTU2 RBFA IQGAP3 RAB3GAP2 SHROOM2 CPSF7 PFAS SNX8 PRRC2A HNRNPH1 ACOT7 SERPINB1 NOTCH3 CAMSAP1 FRMD8 CIAO3 GTF3C4 ERO1A GPSM2 ADO EEIG1 MTA2 EML4 MORC3 ARNT RNF31 XRN2 COX17 KIF13B THRAP3 EEF2K CDC42BPG DOP1B PACSIN3 FAM91A1 ELAVL1 FXR1 ICA1 TNPO2 RAB13 ARFGEF3 TARS2 HPS6 FTSJ3 TK1 GPATCH8 RHPN2 DUS3L SF1 CCAR2 KTN1 RPS12 NCOA3 MLYCD PTPA PCYT1A NHSL1 RNPEP AKAP9 NUP155 CORO1C CHCHD3 DOCK8 TMA16 CNN2 TBC1D5 NHSL3 PPFIBP1 DLGAP5 NBEA RECQL4 ADSL RPL29 TIPRL TBC1D24 AP1G2 STK39 ATG7 ACSF3 LGALS1 TRIM33 DBR1 CLTC MIA3 TCOF1 CAMKK2 RABGGTA NFKB2 TET2 PLEKHF2 ARFGAP3 STAMBP TPX2 PDIA4 TACO1 PITRM1 CAND1 DIP2A BUB3 FLYWCH2 RABGGTB AHCTF1 DOCK7 MTARC2 PNKD CDKN2AIP IAH1 PDCD6IP DCUN1D5 RABL6 DGKZ BCR NOL8 SCCPDH ESRP2 SCAF11 EEF1G PLEKHA2 FIGNL1 CPNE3 INTS6 NCAPD3 ARFGAP1 STUB1 AAAS JPT2 DHTKD1 ICE1 CUL7 PYCR2 UBE4A LRRFIP1 PHKA1 APPBP2 ZNF598 RPL19 TBC1D2 GSR LUC7L3 ZCCHC8 C8orf33 PKP1 UBXN7 RPL28 STON1 ZRANB3 MGME1 GNAS HM13 GTF3C3 DCPS UMPS SPATA20 ECHS1 RNF214 EXOC2 LRSAM1 ABCB7 GCLM PAF1 TRMT10C GLO1 PPAT FBXL17 UBR3 SUGT1 USP8 SORD ZC3HC1 AIMP2 ATRX ARMC1 NUP133 EPPK1 CTNNA1 CLCC1 ZDHHC20 NPEPPS PAPOLA HID1 SIN3A PDPK1 NUP88 SEC31A ILKAP TPM3 STARD10 CHORDC1 SPCS2 ACIN1 LARP4B SURF2 BAIAP2L1 GPX4 STIP1 RHBDD2 OGA PRORP MAPKAPK2 BICD2 PKM USP43 ACAP2 PRIM2 HK1 PCF11 BMI1 NIBAN2 STT3B ARHGEF10 SNRNP200 RRP12 VPS39 TANK NAA15 PSMD2 NUP188 ATXN2 ZNF618 TPM4 BRD8 MKRN2 KIF2A HNRNPUL2 FHOD1 AK2 ABL2 NT5DC3 UBE2Q1 TMPO C6orf132 ZFYVE16 PATJ DFFA CDCA2 CHEK1 SRSF2 KLC2 COPB1 SMC1A BRF1 DDX5 RPS6KA4 DSC1 SGSM3 BCLAF1 KDM6A ATXN2L DEGS1 SPECC1L EIF3B MID1IP1 HNRNPU BLTP3B SENP6 RANBP6 MED16 CCDC6 PDIA3 HSDL1 NMD3 RAB12 IRGQ AKAP8 SAPCD2 DHX30 EHMT1 SFPQ COPS2 PCM1 SAP30BP PALS1 RPS9 NFKB1 DENND2D HPS3 C2CD5 RAF1 COBLL1 ZNF185 DHX32 SLFN5 N4BP3 STXBP3 SRGAP2 WDR1 NT5DC1 RAPGEF6 CELF1 ARMC9 ZC3H15 ADRM1 LYSMD2 SMAD2 GRHL2 PDCL H1-4 DSG1 NHERF2 OGDH CSDE1 PDS5A PUS7 CDK16 UBR2 MAT2A KIDINS220 RTF2 ERF UBE2O DHRS13 CTPS2 OCIAD1 SACK1B RABEP2 NONO DSTYK PTBP1 CHD6 RCOR1 MTNAP1 HEATR5B YTHDF1 OTUB1 BCAS2 BAG6 MAP1S DOCK9 DEK KPNA2 KIF2C TIMM21 ZNF638 AKR1C3 KDM3B NCAPG2 ABHD16A TBL2 HSF1 PIK3C2A PRDX1 SLK MAP4K4 UBA6 PPP2R2A RPL24 TANC1 FASN CCNB1 TEAD3 TPMT RPS6KA5 MIPEP PMPCB RASSF7 MRPL39 AARSD1 CKAP4 NCAPH MAP7 PABPC4 MTCH1 ANK3 RNF20 PFKP RSRC2 TXLNG TRAFD1 ATL2 OTULINL CSNK1A1 ALG11 CRKL THOC3 MARCKS PI4KA ESYT1 RHOT2 GAK ZHX2 MAP4 CREBBP HSPA8 KHNYN SLC27A4 CRBN TUBA1A MCM6 RPS6KA1 PRDX3 MAP3K7 TMOD3 NPEPL1 IRAK4 ATXN10 SLC30A5 SPECC1 UPF1 CISD2 WAPL FBXO9 FARP2 PDE12 DNM1L IKBKB HELZ2 SDE2 FLNA JAK1 OGT ANKLE2 ELP2 MACO1 ACACA ZZEF1 RPL14 HNRNPH2 RXRA IKBKG MCM3 FKBP8 PIK3R4 SEC61B WWP1 CFL1 KIF13A PLCG1 AP3B1 RBBP8NL NRBP1 MYH14 STK38 MICALL1 PSMD9 TTF2 VAV3 WDHD1 NUP98 SQLE TXNDC12 CACYBP FAM120A TBC1D10B CDK5RAP2 HMOX2 DIS3 STAT6 SEC24C CDKAL1 ATP13A1 KIAA1671 PARD6B SRRM2 SACK1H ELOA KIF1A PDHA1 NKRF TSTD2 MAP2K1 RARS1 PPP4R2 POLD1 PSME3 ZNF207 ADAR EPB41L5 GET4 TOMM40 WASL AKT2 ELP1 SMG8 RELA FXR2 EIF4B PHGDH GOPC ZNF654 ZC3H11A ENDOD1 MICU1 FOXO3 ALDH18A1 P4HB NEDD4 ISCU HGH1 PFKFB3 CYP1B1 GNA13 PDE3B ATG2A RPS25 WFS1 MPG RBM27 TRPS1 MARK3 MTHFD1L MTMR14 DCTN4 ANKRD17 PEF1 SRRT CPNE1 PCBP1 NHERF1 SIPA1L1 CHD4 C8orf82 SLC25A19 GOLGA2 TAX1BP1 STRN4 OGFR ZFHX3 STAT2 FLAD1 DLD PGK1 PGLS FOXK1 NUCLEOLIN CLNS1A FZD6 WDR6 TSLIG3A UBA52 PTGR2 SND1 SPART KLHDC4 EFHD2 NUP107 MATR3 AUP1 TRAF2 PCMT1 LSG1 RPS6 HAT1 TGM3 TMX1 MCM2 TECR RAB11FIP1 CASP8 TRMU GAPVD1 MCMBP RANBP9 CSK LRPPRC DIP2B SEPTIN9 SON SLC25A24 PLEKHG3 HINT3 PIGA ARGLU1 MYL6 GYG1 RNH1 DNAJB14 ARAF CASKIN2 BAG5 GMDS VAPA SRP68 SCARB1 CMC4 MYO9B MTMR11 CCND3 SNW1 SKP1 LMNA PRKAA1 TSPO PHLPP2 GPS1 STAU1 NUP62 EVPL METAP1 CLUH ERBB3 PIP4K2C RB1 TYW1 ESR1 HSPH1 AFTPH NFU1 BOLA1 GPD2 ERCC6L HSPB8 TLR2 DCD HDLBP NTMT1 AKAP13 PGD PI4KB ELAC2 PARN TBCD TACC3 TEX2 ESRP1 KIF1B UCKL1 GATA3 RPS18 ATG9A POM121 DSTN GTF2H1 NUP160 POGZ USP24 TUBB4B RPL23 FNBP1 UGCG KPNA1 TCEAL4 NECAP1 MARCKSL1 MARF1 SETD2 PRPF8 REL PRDX4 EIF4G3 CD2AP SFN PES1 TRIP13 SPRR1B PFKFB2 KDM2A RBPJ AGAP3 MAPK9 UHRF1 TDRKH CCS PRKAR1A CHMP1A NDUFAF7 ZGPAT PRPSAP2 TELO2 DLG5 PHAX IARS2 POP1 SMG6 MTG1 SETDB1 IPO5 BCAM KHSRP GAN TRNT1 BCAS1 KANK2 TBC1D13 PCBP2 STRAP OCIAD2 HNRNPL ZNF217 RBL2 SMAP1 SEC63 PRODH NAGK PTPRK MISP NCOR2 CTBP2 HMMR NFX1 PRRT3 RPAP1 RIF1 ZMYND8 LAD1 CSNK1D TRAP1 INTS10 ALDH16A1 CPSF6 VARS2 RPS11 SREK1 GIGYF1 NRDC GTF3C2 TSEN2 GRSF1 KPRP TRIR OTUD7B ANXA7 PPIP5K2 DPYSL2 CDC37L1 RBM12 PRMT3 TRUB1 CLIC1 RPL31 ARHGEF5 RNF114 RPL13A MTFR1L TXNL1 KDM3A TBC1D23 ARFIP1 TRAF3IP2 CERT1 MSRB2 GNL3L PUS1 BIRC6 TACC1 SART1 AP1G1 FLG2 RNF40 PREX1 TNIP1 PCCB TFF1 RPL38 TTLL12 LEO1 LANCL1 SLC25A25 CYFIP1 XPOT ANKS1A PAIP1 PPP6R3 UBR5 TMEM209 POLA2 TBC1D15 GSTM3 TBC1D17 GGA2 EHBP1L1 AMPD2 KIF18B U2SURP XPO1 NARF PTPN23 YTHDC1 RUFY1 GIGYF2 EXD2 MACROD1 DDB2 PLK1 HUWE1 ERP29 GLRX3 MCM3AP OPA1 ASCC3 ARHGAP35 GBF1 SLC25A3 GNAI2 PYROXD2 COQ6 RRAGC USP15 IDE DDX46 RAC1 NSUN2 UCK1 CXorf38 STOML2 MTCL2 GREB1 SMC2 TRIM16 NUDT16L1 CDK5 VDAC2 SMPD4 SAFB WDR77 ARID2 C18orf32 CHERP HTATSF1 MBOAT7 MSH3 USP3 NT5DC2 CMTR1 ZNF318 HACL2 RANBP3 DECR1 SRSF1 USP5 GBE1 COPA GPRIN1 PGAM5 SEC23IP DIDO1 LLGL1 EDC4 CTTNBP2NL HCCS TUT7 BPNT1 SEC24A NASP MIOS DDB1 CDC42BPB BZW1 MASTL SNX6 MELK CCZ1 LAS1L MLKL DCTN2 TRIP12 TXLNA G6PD SEC23B SLC25A6 EPS8L2 PFN2 EEFSEC LRRC47 USP32 ZNF687 THUMPD1 RTN4 PIP4K2B DARS2 ATAD3A GSPT1 PKP3 METTL16 NF1 PPP3R1 NCAPG CDK4 CHD8 PARK7 WAC NIPBL KLC1 LPCAT1 RRM1 HSD17B10 ATP2A2 FARP1 INPP4B ANXA2 MKI67 LUC7L2 MYOF HSPA5 POLA1 ASPSCR1 SERBP1 SFSWAP MRM3 BOD1L1 DHX57 CALCOCO2 MMS19 CAPRIN1 NR3C1 ANKRD50 RPL15 PRPF38B C1orf35 AHNAK ASH2L THOP1 PSME2 TBCE EXOC3 NAB2 SRSF11 RPS27 GATAD2B CYRIB MDN1 DHX36 ECT2 NEK9 AGL PEX11B CTNND1 GEMIN5 GNB2 PSME1 ISCA1 PTGES2 LLGL2 PIP5K1A DNPEP CASP2 TRMT1L KNL1 TTC1 PPP2R5D DNMBP HACD2 PBDC1 PTPN11 MYD88 KIF20A PCLAF PXN LRRC40 RECQL SMARCA4 EEF1D PPP4R1 TSPYL5 NPM1 RRBP1 TRIP6 CUL3 YWHAZ EEF2 RPL4 STAT3 TRIM25 RDH10 CCT7 GRIPAP1 DHX9 DYRK1A PSMC2 TXN ACD DDX19A ULK1 EPRS1 MEPCE MICU2 EIF5B AARS2 POLDIP2 GART TC2N FAM120B ATP9A PNPLA6 CEP85 USP34 SGPL1 AHCY ILF3 EPM2AIP1 ACBD3 TSC22D2 IRAK1 CARS1 ANAPC7 CSTF2T CAMSAP3 SVIL NCOA2 BCAS3 RIPK2 PKN1 CPSF1 ARHGEF7 MTMR12 OXR1 VRK2 PPP1R12A GNPAT PACS2 CLK3 CTDP1 C2orf69 ATP2A3 DNAJC1 COIL UBE3A KMT2D ROCK2 TRIM28 UVRAG SF3B1 CAST CTPS1 NR2F2 FABP5 CKAP5 HSPA9 ADPGK CAPN7 TRRAP CCT4 MTPAP GCC2 TANC2 UBR7 SRD5A3 SRBD1 GAPDH MIS12 SEC24D DERL1 HTT SBF1 DDX59 DDX20 TSG101 FOXRED1 RETSAT SUN1 NDUFS1 STRIP1 SEMA4C IMPDH2 GRPEL1 LARP4 RPL34 ITPR3 CTSD ZMYM3 PKN2 RAB3GAP1 L2HGDH ACO1 USP10 HSPBP1 ADAM15 TBC1D4 USP16 METTL3 WDR45B GTF3C1 HMGCS1 NCDN ARHGEF1 SELENBP1 PRKCD SLC27A3 TXNDC5 RABGAP1 ARHGAP5 FARSB HECTD1 RNF169 VARS1 MCM5 TAP1 ELMO3 LEMD3 ASMTL MVK ZNF24 PSME4 TASOR MCCC2 ANXA11 MFN1 STAT1 TBC1D9B PRDX2 RPL32 BCCIP FN3KRP LARP7 BRIP1 PRPF40A ZMYM1 NUP50 UCHL5 EIF5A2 CAT CYP51A1 TKT INPPL1 OTUD4 CAPN1 PRKDC VEZT ALG1 TLN1 ARID4B MVD GTPBP6 RANGAP1 KIF4A RREB1 LRRC41 ABCE1 MAVS LANCL2 ACO2 APOOL RPRD2 ACOT8 KPNA3 VPS13B SMARCAD1 RPL5 DNMT1 ATP6V1A GPAT4 PPP2R1A PNPLA2 SARAF CTSH EXOC5 INPP4A NRAS NOSIP HBS1L INTS3 SNX1 RNF139 TP53BP1 CWF19L1 DLGAP4 NUP58 DCPH1 CCT5 NCAPD2 LSS TDP1 TBC1D30 KIF11 HERC2 CNOT12 PPME1 IQSEC1 SRPK2 RFC3 RBM39 UPF2 PSMG1 VAPB XPO5 XRCC5 RANBP2 PPP1R3D BCL2L12 ACLY PGR HNRNPLL SLC25A5 BSPRY HNRNPF PISD IBA57 DYNLL1 RPP38 HSPD1 CCDC186 RPL10 FNIP1 TUFM SIPA1L3 SF3B2 CMAS CC2D1A SURF4 TRIM47 DCXR PLPBP TTN CCT8 EWSR1 DIAPH1 ELP4 DCTPP1 HNRNPM SART3 CYFIP2 YLPM1 CEP55 PTPN12 SMC4 SGPP1 DNAJA1 TCF25 USP47 DTNA HSPB1 RPL6 HMGB1 PFDN4 GUSB SBNO1 OTULIN EDC3 HSP90AA1 IQGAP1 MTHFD1 AKAP11 EXOSC10 ATG3 MAP3K6 AHR CYB5B TONSL CHD3 USO1 DNAJC10 RRP1 HCFC1 RPL7A SPTBN2 EEF1A2 CAMK2D NUBP1 CORO7 ASH1L SEC22A NDUFB9 MIA2 WNK1 FANCB MAP4K5 TIMELESS BRAT1 NDUFA10 RIPK1 POF1B KIF15 WIPI2 CARMIL1 CEPT1 SRSF6 NHLRC2 EP300 ORC3 PYGB PPA1 SNTB2 SPTLC1 RPL18A KEAP1 COPG1 FLII PAPSS1 ABAT EFL1 IRF2BPL PPL PRDX6 PRMT2IP RPS6KB1 RBM47 CIP2A USP19 REEP5 PCYT2 SPRR3 IVNS1ABP VDR PBK TAF6L ALDH6A1 TACC2 DIAPH2 TOPBP1 IARS1 VASP SERPINB6 KIF23 AS3MT OSBP ACOX1 PDK2 MYH9 DCAF15 HDHD5 NRDE2 CSTF1 FANCI CLPB GCLC PATL1 MARS2 UBA1 MAP3K4 DMXL1 CUL5 NOL3 ARL1 FLNB DGKH SLC75A1 CAD TEDC1 EIF2AK2 HDGF LNX1 AURKA POLR2B CIT DAAM1 PPP5C PAK4 SDHA DIAPH3 CAPNS1 IREB2 GPHN TRMT5 DENND4C KNTC1 VBP1 MED12 RAB5B HIP1 PTCD1 SMG5 MICALL2 SRP19 DCK ATF1 USP9X EIF2B4 POLE PGM3 TUBGCP3 KIF22 TSN TRIM24 UGDH MRPL37 ITPK1 FLCN RNF25 STK10 RPS6KB2 SUGP2 SLC19A1 RPS23 SNX27 DIS3L2 S100A16 RTKN ADAT1 TSEN54 NDUFA8 HMGCR SGTA CPSF3 WWC3 MTCH2 DHX40 PGM2L1 THUMPD3 SH2D4A MYO6 HMGCL URGCP ANKRD52 ROCK1 GATD3 TCP1 THOC2 SEC16A DDX17 RTN3 CNOT4 POLG RAB18 LCP1 GFRA1 HPRT1 NACC1 RPS2 AGO2 UBE4B FOXP1 USP14 USP48 EIF3G CASK RPRD1A ERMP1 SYNCRIP DTYMK USP11 RAB40C NDC1 PPIA TCEA1 BCKDHA GDPD3 TAPBP VIPAS39 TRMT1 NOL11 SIGIRR DOCK6 POLR3B CCAR1 APEH SPTLC2 INF2 DNAJC7 MTPN DCP2 SLC25A22 HK2 SRPRA BRAP SYTL2 RAE1 FASTKD5 PGP AP3D1 SKIC2 TJP1 SLC4A1AP CCDC88C DENR NADK2 AP4E1 FBXL19 UBE3C BAG3 BCL9L SLC12A9 ELF2 ARAP1 UBR4 SETMAR TASOR2 YWHAE SIRT1 ASNS ENO1 PRMT5 TCAF1 RBBP7 NUP153 ADSS2 TRIM65 PLEKHH2 CUX1 HMCES HEATR3 UBXN4 IP6K1 HEATR6 PDE4DIP SF3B3 MIDEAS FUBP3 YWHAQ HELLS SMURF2 BACH1 AARS1 ZMYM2 NDUFV1 UQCRC1 MORC2 OSBPL8 POLRMT GAREM1 MYO19 SCRIB CCT2 SH3GL1 CMTR2 PTPN1 METTL2A TJP2 PDK3 DDX3X SEPHS2 ZFP36L2 SOS1 NELFE SOS2 HADHA SETX THNSL1 KIF5B DROSHA TMLHE ARIH1 TIGAR DDX6 ATP1A1 CORO1B RPS6KA3 CAMSAP2 HDHD3 CNOT1 SBNO2 OAS3 PPM1G NOP58 MTMR4 RPL37 ATP5F1C PHC3 HNRNPK NEDD1 YTHDC2 ZNFX1 XRN1 MAGED2 WIZ GCN1 GMPS UBFD1 RECQL5 SMCHD1 HELZ MTO1 PGRMC1 ITGB4 BPTF MBNL1 RICTOR DICER1 ERAL1 EXOC1 ATP6V0A2 RPL13 RHOBTB3 RNFT2 ABCF1 VDAC3 DBN1 FBXL18 FHIP2A TOP3A ABHD12 AP3M1 UIMC1 SH3GLB2 NCKAP1 CHUK IRS1 GLOD4 IMMT CCNDBP1 SMG9 DMXL2 TRIM56 PPIL2 TLK2 ANKHD1 BCAT2 ABCF3 VMP1 VPS13A BUB1B PRMT1 TBC1D2B KIF1C CTTN NUMA1 EEF1A1 DYNC1H1 ZNF609 PSMA1 PTGES3 NBEAL2 NSUN5 EIF6 DUS2 HSP90AB1 AKAP1 LMF2 QTRT2 ALDOA SNAPC4 PDSS2
Column: ja8b13193_si_002.xlsx-MCF7-gene_name
Caption: ja8b13193_si_002.xlsx

Paper: PMC6383986
